Paper: PMC7059203
Gene lists read by software from the paper's tables and supplementary files (Rummagene). Names were converted to human gene symbols, whatever the organism studied; row order is not kept.

Column: fonc-10-00273.nxml--Gene
Genes (35): WT1, ETV6, RPL10, ABL1, GATA3, AKT1, EZH2, LMO1, JAK1, PTEN, BCL11B, PIM1, DNM2, NOTCH1, TAL2, LEF1, MYC, TAL1, JAK2, LMO2, FBXW7, PHF6, NF1, DNMT3A, RPL5, RUNX1, JAK3, IL7R, PTPN2, KDM6A, STAT5B, KMT2A, RPL11, MYB, RB1
